Paper: PMC10346863
Source: Rummagene, which extracts columns of genes from supplementary tables. Genes are given as human symbols even where the study used another organism, and not in the table's order.

Column: fmed-10-1191354.pdf-7-ID
Genes (6): VEGFA TXN SMAD4 CXCR4 FOXO1 KRAS
